Gene lists read by software from the paper's tables and supplementary files (Rummagene). Names were converted to human gene symbols, whatever the organism studied; row order is not kept.

Genes (5): NF1, NF2, TSC1, TSC2, VHL
Column: cm-89-56.nxml--Disease_name
Caption: counseling and genetic testing [3]. The defect is related to a tumor suppression gene (**Table I**)  The involved chromosome and encoded protein for each phakomatosisNF1NF2TSC1TSC2VHL

Paper: PMC4777470
